Gene lists read by software from the paper's tables and supplementary files (Rummagene). Names were converted to human gene symbols, whatever the organism studied; row order is not kept.

Genes (10): APCS FGG FN1 FGA C9 ORM2 ORM1 C8B C4B CFI
Column: DM2020-8840482.nxml--Unnamed_1
Caption: 10 hub genes were screened by cytoHubba according to the high degree of connectivity (**Table 2**)  Top 10 hub genes in the upregulated group as well as top 10 hub genes in the downregulated groupDisplay nameGAPDHP4HBENO1TPI1PGK1APOA1CATSOD1ALDOAHSP90B1

Genes (10): SOD1 GAPDH PGK1 P4HB APOA1 ALDOA TPI1 ENO1 CAT HSP90B1
Column: DM2020-8840482.nxml--Unnamed_4

Paper: PMC7563079
